Paper: PMC4888485
Source: Rummagene, which extracts columns of genes from supplementary tables. Genes are given as human symbols even where the study used another organism, and not in the table's order.

Column: 12944_2016_Article_272.nxml--Gene
Caption: Total RNA was isolated from **2**  Characteristics of primers used for qPCRReference genesACTBATP5BCANXMDH1RPL13TOP1YWHAZTarget genesTTPACYP3A1LDLRSCARB1LPL
Genes (11): ACTB, ATP5F1B, CANX, LDLR, LPL, MDH1, RPL13, SCARB1, TOP1, TTPA, YWHAZ
